Paper: PMC10906577
Source: Rummagene, which extracts columns of genes from supplementary tables. Genes are given as human symbols even where the study used another organism, and not in the table's order.

Column: medi-103-e37218.nxml-Table_1-Gene_name
Genes (28): CCND1, CCNA2, UGT1A1, AR, KDR, MAPK14, CHEK1, BCL2, PIM1, ESR1, GSK3B, OPRM1, NOS2, PTGS2, CASP9, PIK3CG, RELA, PTGS1, CASP3, BAX, ESR2, TOP2A, PPARG, CDK2, IL10, JUND, PGR, CYP2B6

Column: medi-103-e37218.nxml-Table_1-Gene_name_1
Genes (28): CYP1A1, MMP1, ALOX5, HMOX1, VEGFA, CYP3A4, AKT1, PRKCA, EGFR, MAP2, CDK1, CASP8, STAT1, IKBKB, CDKN1A, VCAM1, GSTM1, RXRA, MAPK8, TGFB1, ICAM1, NR1I2, BCL2L1, TNF, CYP1B1, PLAU, GSTP1, CYP1A2

Column: medi-103-e37218.nxml-Table_1-Gene_name_2
Genes (28): CDKN2A, XIAP, MAPK1, MMP9, IL2, MET, PCNA, HIF1A, NFKBIA, MDM2, IFNG, IL6, RB1, MCL1, IL4, TOP1, HSPA5, POR, BIRC5, CCNB1, ERBB2, CAV1, MMP2, RAF1, EGF, TP53, CDK4, FOS

Column: medi-103-e37218.nxml-Table_1-Gene_name_3
Genes (25): IGFBP3, ERBB3, NQO1, IL1A, HSPB1, MPO, IRF1, CHUK, IL1B, PARP1, CRP, CCL2, RASA1, CHEK2, RASSF1, SPP1, CXCL8, ABCG2, IGF2, SERPINE1, PTEN, GJA1, E2F1, NFE2L2, MYC
